Paper: PMC4321449
Source: Rummagene, which extracts columns of genes from supplementary tables. Genes are given as human symbols even where the study used another organism, and not in the table's order.

Column: supp_ddu560_ddu560supp_tables.xls-Table_S10-Gene; supp_ddu560_ddu560supp_tables.xls-Table_S15-Unnamed_1
Caption: Supplementary Data
Genes (1055): PDE9A, RYBP, SRI, VAMP5, ADHFE1, DUS2, DHX58, SRBD1, ENTPD4, CPSF1, ACCS, ZNF593, CCDC24, ZSCAN9, RAC2, SLC49A4, CYB5D1, NPRL3, CRISPLD2, KLHDC4, PNPLA7, EIF6, VPS28, ACP5, BORCS7, SELENOM, SCD5, MTRF1L, MED19, SERPINE2, FCGBP, UBA7, NSL1, MED4, SMARCA4, FNBP1, LONP2, DNASE2, HBG2, C7orf25, AGTRAP, ZFP82, SELENOT, APMAP, TAF1C, EML3, POLR2J, TIPRL, GNA11, TTF2, MAP3K6, NSUN4, TSPAN32, CRYBB2, SRPRB, AFG2B, EBPL, IL21R, ADAM15, SNAP29, ZMIZ2, NMRK1, OSCAR, SERPINB6, ANKRA2, CREB5, ZNF586, LEPROT, CRACR2B, CEP192, RNASE4, VWF, CKLF, SULF2, LSS, UROS, NAXD, MPRIP, TAGLN2, RAP1GAP, SIDT2, SCO1, PPM1F, LIN52, ZNF559, PGA3, C19orf53, HLA-DOB, RPS21, TLR4, LTA4H, TTC38, OLFM4, TFIP11, MRI1, IRF5, COPS3, BIN1, SOS1, ATP6V1E2, FOXRED1, CAST, ABHD10, SHTN1, TCP11L2, CARD16, LBH, RSRC1, ERMAP, MYL12A, GMDS, SNX19, FKBP11, TMTC1, LGALS9, PICK1, FBLN5, ELP3, CDC42EP3, BLM, HSF2, PAPSS1, ARL17A, OSGIN1, GPER1, SRXN1, TNFSF12, ICAM4, CRYZ, VASP, RDH5, PIEZO1, TPMT, PRDX5, HSPBAP1, CWF19L2, EIF2B2, CYP4V2, ANKRD55, NRG1, LILRA3, NEIL2, SMARCE1, MTHFSD, EIF4E3, TPST2, HMBOX1, CCNL1, SLC22A15, RRM1, SLC2A8, RTL6, ETFA, B3GLCT, MERTK, AGAP6, SARS2, SLC35A1, TUBB6, NT5DC3, TK2, CISD1, CMTM3, CHURC1, FKBP1A, ASXL2, COX6B1, NMNAT3, ZFP14, SDSL, LRR1, MMP25, ATP6V1D, NELFCD, TMEM121B, HBZ, HBG1, GRAMD4, SSU72, RPS9, CPEB4, DHX34, CAMKK2, SIPA1L2, EIF2B1, ADSS2, TTC39B, IREB2, DAB2, PLCH2, MYL6, GSTM4, ITPA, MT1E, VAMP8, CSNK1D, TAGLN, SAMD9L, TCHH, MXI1, PF4V1, ZNF319, XPNPEP1, MKRN2, PIGN, MYOM1, DYRK4, ABHD11, C4BPA, MVB12B, RILPL2, CD151, TNFRSF14, SLC11A1, KIAA0930, PXYLP1, MXRA7, ZNF518A, TDRD9, PYCR2, MRPL52, ADCK1, PPFIBP2, NR1D2, DECR2, TMEM63A, UAP1L1, FPR2, NDUFA10, TMEM140, CDH23, NBPF3, GNAI3, SMAP1, GSTM3, AAR2, NFKBIZ, INTS1, GCN1, COG1, FKRP, ANG, ENC1, TFCP2, COG5, ITGAX, KIAA0040, ADORA3, RPUSD4, IER3, MAPRE1, PILRB, ATP5MK, NTAQ1, PLOD1, RAPGEF1, CARD8, FRAT1, FOXRED2, RBCK1, NME4, UBE2D4, TIGD5, LINS1, IFITM3, ACADVL, C9orf78, SGSH, CD300LF, DDA1, DBNDD1, RAB3IP, CYTIP, SGF29, TIMM10, WIPI1, SLC18B1, TRPT1, SMG7, PROK2, TPGS1, PITRM1, KLF11, SCP2, PLEK, ECHDC2, F2RL1, LACTB2, NSG1, CRAT, SEMA4G, AUTS2, PPIE, SIGLEC10, NOMO2, NUDT14, ADGRE2, HMGN4, ARHGEF35, RNASET2, SLC46A3, SMCO4, TESPA1, ASCL2, SNX11, BST1, HLA-DQA1, UBE2I, CHN1, PGP, HPCAL4, DBNL, DPEP3, PAQR6, RUFY1, ABCC3, CD300A, TNFSF8, OSGEP, DAD1, ZNF337, MSRB2, CARD9, COMMD5, UVSSA, PDZK1IP1, ZNF696, TJP3, NOP53, TFAM, CCR3, NPHP3, OAS1, CTNNA1, MPZL2, LCLAT1, NDST1, OSBPL5, SLC71A2, P2RX4, RAB8A, ACTA2, AP3B1, FCGR2B, KIF1B, MYO18A, MGMT, MASTL, COA1, GSTK1, LAIR2, NFXL1, PRC1, PIK3IP1, ARHGEF10, TRIOBP, TSC22D2, CPVL, GLMP, CAPN12, ADK, CPQ, TRPM6, SCAND1, DDRGK1, RNPEP, PLTP, TGFBI, PTP4A3, KLHL5, NKX3-1, ERICH1, TOMM7, CCM2, PRUNE2, PELO, SCAPER, OCEL1, FAM76B, TBC1D3B, H6PD, LY86, SUMF1, MYBPC3, STEAP4, TUFM, EIF4EBP2, SFXN4, NLRP2, KRT73, LYSMD4, ELAPOR1, RPS26, LPAR2, VOPP1, NBL1, KRT1, SMG5, DHRS1, GNA12, MRPS10, BTN3A2, SLC37A3, DCTD, PISD, SAYSD1, RABAC1, KRT72, AFAP1, HSPA6, GPR137B, ACAD8, SMOX, CLDN23, CLDN15, SMYD2, MT1A, TMEM9, IQCB1, STEAP3, CCL3L3, NINJ2, NSA2, INSL3, MAP1LC3B, FLCN, STX2, LXN, CST3, CA2, LRWD1, ZNF213, MKNK1, CNTNAP2, RASGRP1, SEC14L5, DGCR8, ELL, TRAPPC12, DHRS11, BCR, TRIM44, DIP2B, COQ8A, ANXA2, ABCC5, EPSTI1, FCGR2A, DARS1, MTHFR, RNASE3, HPSE, DAPK1, QDPR, EPS15L1, TTC32, PDPR, PLA2G4C, L3MBTL2, MCM7, TREML4, SGK1, ANKRD35, WDR45B, NSFL1C, AK1, AGAP1, CHMP4B, RBPMS2, GPSM1, MDM4, NDUFS5, FAM107B, BCAT1, GSDMB, MCTP1, VARS2, DHX32, IQGAP2, USP36, NFKBIE, ARFIP1, CTSC, CNOT6, ZNF467, DRAM1, ZBTB25, AMDHD1, BANF1, B3GALT4, HES4, CXCL5, UTS2, LYZ, SEMA4A, CAPN3, SERINC5, KLHL36, COPS6, KYNU, ORAI1, SLCO3A1, AXIN2, PTPA, HIP1, FLYWCH1, RDH13, IMPA2, SAMM50, NUP50, UBE2E3, OASL, THEM6, NUCLEOLIN, CDC42, ALDH5A1, GOLGA8B, ADISSP, ASPRV1, TNFRSF18, ZNF286A, DDX11, CMTM1, HSPA1B, TRIM13, MAD2L1BP, CDK5RAP2, IRF2BPL, TMEM204, CDK10, MTARC1, SIRPG, PSMB1, GYPE, CYP2S1, FHL3, CC2D1B, RIGI, GASK1B, CLEC2B, IL27RA, ARSG, ANXA11, LMNA, TMEM50B, CLEC12A, ZNF544, STX4, TSPO, CHST13, PIGP, UPF2, LRRC8C, TMEM45B, LSG1, ABTB1, GSTM2, CREB1, ITPR3, SYNJ2, NME1, PEX5, SIRPA, RPH3A, GDE1, RNF167, NUDT2, ATP2B4, C19orf25, WARS1, AMFR, TIMP2, QTRT2, WDR97, GIMAP5, GOLGA8A, DEF6, RTN1, CFD, RSPH3, ANXA5, SYTL2, SIVA1, PI16, PGLYRP1, H4C14, TMX4, UBE2L3, HCAR3, CYP26B1, C19orf12, CLCN7, THEM4, TRIM4, PTPRN2, CENPK, SIRPB1, SLC2A5, PTTG1IP, NFATC3, MED8, NSUN7, LPIN2, ZNF589, SF1, CHI3L2, LHPP, STRC, PCBP2, PLPBP, ARG1, BAZ2B, TMEM258, FNTB, FAAP20, HPCAL1, TFG, SH3GLB2, LDLRAP1, CCDC88B, ZNF155, NPEPL1, SERTAD3, TPST1, RFWD3, CMBL, MS4A14, HOXB2, NSUN2, EPHB4, HERC2, TPM2, CAPS, EEF1AKMT3, H2BC5, POLR1D, EPDR1, MCOLN2, KIR3DL1, MED22, IL32, HNRNPC, SYNRG, PPP2R5A, INPP5E, ZNF816, MPPE1, CLPP, C14orf132, PCCB, CAPN1, APH1B, PMM2, NOP10, CTSH, MC1R, LGALS8, ISG20, TNFRSF10B, HSD17B12, ACSL5, DEGS1, PTER, RRP12, APPL2, CAMK1D, DAP, CZIB, ARRDC5, NAAA, KLHL8, CYBRD1, RPS6KA4, GPR146, ZNF211, SENP2, PRORP, CYP27A1, INF2, WDR48, C17orf75, NCOA4, DNAJB6, CSK, TMED4, ZNF641, SOD2, FOLR3, ARRDC4, MMRN2, KCNN4, ADARB2, ALOX5AP, PRELID1, VSIR, PHGDH, HAUS4, MAPK3, LAMC1, ARHGEF18, OPRL1, VPS53, ZHX2, MRPL34, SERPINB9, SMUG1, SF3A3, SLC25A29, IGFLR1, PDCD2, WDR86, INPP5B, ASNS, POGLUT1, EXOSC6, PSD4, BAMBI, IRAG1, SNRPB2, MICB, DSE, TPCN2, TMEM97, PNKD, VASH1, MAN2B2, GNLY, ZNF281, ATP6V0E2, SPATA20, PML, CCS, UCP2, CDC14A, DCAF4, TSPAN3, MSRA, DCAKD, C9orf72, RPL36AL, YBEY, RAB24, HEATR6, TM7SF3, BCAS4, ZNF831, TOM1, PPIL3, IL12RB1, LIAS, C1QB, UBQLNL, TSHZ3, IFNGR2, RRAGD, COL18A1, CD93, PDZD8, ADCK2, HMGN1, GPX7, DDX17, RPAP3, ENDOG, MED16, MANBAL, DTNBP1, ABTB3, EPHA1, SPI1, CLTB, FBXO28, NFE2L3, MS4A6A, FADS1, ALDH3A2, CBS, ZYX, MED29, YWHAB, PHOSPHO2, ANPEP, N4BP2, BRD7, PAQR4, LITAF, KCTD5, KLF12, NME1-NME2, POLR2J3, C1orf115, PVRIG, RBM6, TRAPPC4, USP10, FHL2, VAMP1, LAMTOR4, NT5C3B, PID1, EGLN2, PRMT5, SUSD1, USF1, CCDC146, CLEC11A, MOB3C, TNPO3, RGS17, LIAT1, SLC38A1, PHPT1, CENATAC, GAPT, VNN1, CORO1B, LAPTM4B, SLC39A3, NUP43, COLGALT2, ASGR2, WDR55, FAM43A, CCDC15, WLS, LIME1, H1-0, PTPN1, WDR18, VNN2, BTNL3, ATP5IF1, TES, POLR3K, GALNT4, ARPC5, MIA2, UNKL, SKAP2, NQO2, TRIM38, DIABLO, FST, FES, CTSG, RAB23, PYGB, RPA2, POLR2L, NECAP2, PPDPF, SELL, CXCL16, NTPCR, ACAD9, ZNF83, MAP1LC3A, SYNGR1, MRPL43, MAP3K7, GAA, P2RX1, ZNF266, PSTPIP1, BCL2L13, TMEM80, MEI1, PPT1, FECH, RABEP1, CRIPT, PEDS1, CPNE1, FAN1, SNX5, ANKMY1, KIR2DL1, TMED9, TMPRSS9, RBL2, CCZ1B, VPS16, CES1, SIRAL2, OLFM1, ADGRE1, CERS5, DGKQ, RUBCNL, DCTN5, EIF5A, FBXO38, HIGD2A, LAX1, RNASEL, VENTX, BID, METTL13, CNN2, SYS1, ADAT1, MUC20, L3MBTL3, BRWD1, HDHD3, MGME1, CD302, DUSP5, CTSB, NPLOC4, RPL7L1, TECPR1, SPRYD4, MRPS7, DUSP3, PLGLB1, GNB1L, GSTM1, GGNBP2, RAB34, STIM2, IFT38, FAM117B, LILRA5, CSTA, TIMM22, LIG3, WDR25, ZFAND2A, TYSND1, ORMDL3, CDC42SE1, GTF2H5, GABARAPL1, FCRL3, ANAPC13, PLAAT3, TUBG2, HEBP1, SPATC1L, KIR2DL3, NFE2, BLK, OXLD1, BECN1, MCMBP, LRRC14, FIG4, EHD4, LIPA, UBE2F, TRAPPC3, PHF11, PPP2R3C, LPCAT2, SPP1, NINJ1, DHRS9, RRP7A, MT2A, TTC39C, SPSB2, KIR3DL3, CLIP3, TMEM230, ERO1A, TRAPPC5, TREM1, CEP63, RHBDD2, SPAG7, CBLN3, CFAP410, AKIP1, IL18RAP, CCL4L1, RPL28, DGLUCY, TRMT112, AP3M1, CCNT2, ERP27, CDS2, CD300C, LPAR1, SHKBP1, FBXL5, PGM5, IL16, FAM120B, WDR41, PAM, MMP23B, CDK5R1, SLC31A1, MEGF9, LIPT1, PWP1, MRPL36, SLC22A16, UBE2Q1, TMEM176A, TMEM91, GM2A, HLA-A, ZYG11B, CRIP2, AMDHD2, ITSN1, KANSL1, PHF5A, BBS2, DAGLB, ZP3, ANGEL2, RPL8, STAT6, RPL12, SBK1, TOMM34, HYAL3, BEGAIN, RPF2, PYHIN1, CDC34, PHACTR4, CLEC4C, DIP2A, OAS2, PKIA, CBLB, TACSTD2, FCN1, PAAF1, MRPS21, FBN2, FN3KRP, LILRA2, ALOX15, DAAM1, NCAPD2, SCO2, BSCL2, TOR3A, MR1, KRT23, FDFT1, COLGALT1, GDPD5, ZC3HAV1, CD36, MAU2, EPHX2, PRMT2, S100P
